Source: Rummagene, which extracts columns of genes from supplementary tables. Genes are given as human symbols even where the study used another organism, and not in the table's order.

Genes (18): ATM BARD1 BRCA1 BRCA2 CDH1 CHEK2 CTNNA1 ERBB2 ESR1 MLH1 MSH2 MSH6 NF1 PALB2 PIK3CA PMS1 PTEN TP53
Column: main.nxml-Table_1-Genes

Genes (18): BMPR1A BRIP1 CDKN1A ERBB3 FANCM FBXW7 IDH1 KRAS MUTYH NBN NTHL1 POLE PPM1D RB1 RET RHOA RINT1 SLX4
Column: main.nxml-Table_1-Unnamed_1

Genes (18): ALCAM ALK ARPC1B CDC73 FANCI FGFR4 GEN1 MED12 NRAS PARP2 POLD1 PTPRF RAD51D RECQL SETBP1 SHBG SYNE2 VHL
Column: main.nxml-Table_1-Unnamed_2

Genes (17): APC BLM CDK12 EGFR FANCD2 GNAS HRAS MAP3K1 MET PMS2 RAD50 RAD51B RAD51C RAD54L SMARCA4 STK11 TSC2
Column: main.nxml-Table_1-Unnamed_3

Genes (17): ABRAXAS1 ATXN7 CACNA2D3 CASP8 DCLRE1B EPCAM GALNT12 MTOR NF2 PALLD PDGFRA PPP2R1A SDHA SMAD4 SUFU WRAP53 WRN
Column: main.nxml-Table_1-Unnamed_4

Genes (17): AR CDKN2A CPS1 DIS3L2 EIF2B5 ERCC5 FANCC FGFR3 FLNC GPC3 JAK2 KIT MRE11 MYO7A PTPN11 RAD51 SF3B1
Column: main.nxml-Table_1-Unnamed_5

Paper: PMC12613049
